Paper: PMC8378246
Gene lists read by software from the paper's tables and supplementary files (Rummagene). Names were converted to human gene symbols, whatever the organism studied; row order is not kept.

Column: v1.xml-Table_2-Sporadic
Genes (14): APC, AR, CAV1, CD82, CDKN1A, CDKN1B, CYP17A1, EGFR, GSTP1, MTRR, NKX3-1, PTEN, SRD5A2, TLR4
